Paper: PMC4691743
Gene lists read by software from the paper's tables and supplementary files (Rummagene). Names were converted to human gene symbols, whatever the organism studied; row order is not kept.

Column: supp_gr.186114.114_Supplemental_Table2.xlsx-Sheet1-Supplementary_Table_2_Validated_fusion_junctions_in_HCC1395_cell_line; supp_gr.186114.114_Supplemental_Table8.xlsx-Sheet1-Supplementary_Table_8_Sequencing_probes_used_for_validation_of_HCC1395_fusion_candidates_with_canonical_exonic_boundaries; supp_gr.186114.114_Supplemental_Table9.xlsx-Sheet1-Supplementary_Table_9_Numbers_of_MiSeq_reads_and_RNA-seq_reads_supporting_validated_HCC1395_fusions
Caption: Supplemental Material
Genes (123): ACTR6 ADK AFG3L2 AGPAT5 AHI1 ANP32B ANXA2 ARSJ ATP2A2 BCL11B BCL2L11 BCL2L2-PABPN1 BRD1 CASD1 CAV1 CCDC117 CCDC122 CD109 CLCN6 CLIP4 CNPY3 COMMD1 CPSF6 CTBP2 CTSA DAP3 DHX36 DLX5 DNTTIP2 DPP9 DUSP16 EFTUD2 EIF3K EIF4A2 EIF4H ERBIN ERO1A EXOSC2 FARS2 FBXL8 FBXO32 FNDC3B FOSL2 FSD1L GBE1 GGCT GNA12 GNAO1 H2AC6 HNRNPR HNRNPUL2 IARS1 IQGAP1 KDM2A KPNA1 LDLRAD3 LEMD1 LMF1 LZIC MANBA MAPK9 MAVS MBNL2 MDH1 MMADHC NAA15 NABP1 NCOA7 NEK7 NKTR NOM1 NOP56 NRL OSBPL9 PALLD PCBD2 PCMTD1 PCNX2 PLA2R1 PNISR POLR2J3 POM121 POU2F1 RAB10 RAB7A RBM14 RGS5 RNF145 RNGTT RPF1 RPL4 RTF2 SHISA5 SIK1 SIRPA SLC30A9 SLC33A2 SLC38A12 SLC39A11 SMDT1 SOS2 ST3GAL1 ST7 SUCO TASOR TBC1D16 TBC1D9B TJAP1 TNFRSF1A TOP2A TOP2B TOX2 TRAF2 TRIM52 TRMT10B UNC5C UQCRC2 WARS1 ZC3H8 ZFR ZHX1 ZNF519 ZNF521

Column: supp_gr.186114.114_Supplemental_Table2.xlsx-Sheet1-Unnamed_1; supp_gr.186114.114_Supplemental_Table8.xlsx-Sheet1-Unnamed_1; supp_gr.186114.114_Supplemental_Table9.xlsx-Sheet1-Unnamed_1
Caption: Supplemental Material
Genes (110): AHNAK ANAPC11 ANXA13 ASNS BABAM2 BAZ1A BUB3 CARD11 CBS CDK2AP1 CMC2 CMC4 CYP39A1 DCAF1 DEGS2 DHDDS DOT1L EEF1A1 EEFSEC ENAH ENDOG ENOX1 EPC2 FERMT2 FOXK2 FRYL GCLM GLRX5 GNG11 GNMT GPNMB GRIP1 GSE1 HMGN2 ICE2 INTS10 ITPR1 KCNQ5 KIF18B KLHDC1 KPNA2 KTN1 LCMT1 LRCH3 MED23 MROH1 MRPL13 MTHFD1L MTHFD2L MXI1 NGLY1 NHLRC3 NME7 NOL10 NSF NUP133 OCIAD1 ODC1 OGFOD3 PANK2 PEX11A PFDN5 PLK1 PLOD2 PLOD3 POLR1D POM121C POMZP3 PPP2R5C PRKACB PRPF40A PRR5L PSMB1 PSMD6 PTMS RAB28 RAB31 RAB37 RAC1 RBM39 RBMS1 RNF130 RNPC3 RPF1 RPL30 RPL37 RYBP SKP2 SLA SLC44A1 SNRPB STPG2 SUCLG1 TBX19 TES TIAL1 TOGARAM2 TOMM70 TOP6BL TOX4 TRO TSC22D1 UBE2D3 UBL5 VCL VKORC1L1 ZC3H13 ZMYM5 ZNF532 ZNRF3

Column: supp_gr.186114.114_Supplemental_Table6.xlsx-Sheet1-Supplementary_Table_6_Read-throughs_with_canonical_boundaries_called_by_INTEGRATE_from_HCC1395_cell_line
Caption: Supplemental Material
Genes (220): ABRAXAS1 ADCY3 AEN AFG2B AGPS ALG14 AMOTL2 AP1G1 ARFGAP1 ARL16 ARSG ASAP3 ASNSD1 ATG101 ATOSA AZGP1 BCKDHB BMF C19orf47 CALCB CDKN1C CHCHD10 CHCHD5 CHUK CIRBP CMC2 COMMD2 COQ2 CORO7-PAM16 COX6B1 CRELD1 CSNK2A1 CTBS CTNNBIP1 CTSC CYB5D1 DCAF7 DCAF8 DCUN1D2 DDX56 DENND11 DERL1 DHTKD1 DMKN DNAJB9 DNAJC8 DPM2 DUS4L EMC3 ENO2 ENTPD4 ERGIC1 ERI1 ETV2 FARSA FBXL19 FBXL8 FBXO30 FBXW9 FEN1 FKBP14 FKBP2 FLNC FNBP4 FZD4 GATAD1 GET1 GFOD2 GGPS1 GK5 GON7 GPR108 GPR137 GTF2A1 GTF3C2 GXYLT2 HDAC8 HIKESHI HORMAD1 IFRD1 IGSF5 IKBKG IL6R INPP5K ISCA1 JAK3 JUP KHDC1 KLHDC3 KRIT1 L3HYPDH LBH LDLRAP1 LGALS1 LHX6 LMAN2 LMNA LRRC8B LSM10 LSM14A LYPLA1 MAGIX MAPK3 MAPKAPK3 MBD4 MBLAC1 MED12 MEGF8 METRN MFAP3 MFGE8 MICALL1 MLLT6 MPC2 MRPS10 MTF2 NAA40 NDE1 NFATC2IP NOP9 NPM1 NR2F2 OBSL1 OGDH OGG1 OSBPL1A PAFAH1B2 PAM16 PAOX PARL PBXIP1 PCED1B PDE12 PGBD2 PGD PITPNB PLCG1 POLA2 POLR1C PPCDC PPCS PPIH PPRC1 PRIM1 PRR16 PSMB2 PSME1 PSME3 PTPA PTS PXN PZP RAB9A RABAC1 RAD18 RC3H1 REX1BD RPL11 RPL23 RPL26L1 RPL36 RPL38 RPL7A RPLP1 RPS11 RPS14 RPS7 RRM2 RUNDC1 SAXO4 SHISA4 SHISA9 SIDT2 SLC27A1 SLC29A1 SLC39A1 SLC3A2 SLC6A16 SLC7A6 SMIM26 SMUG1 SMYD3 SNX33 SRGAP2C SRSF1 SSBP4 STK11 STK39 STX6 SUMO2 SYCE1L SYNM TAPBP TBC1D23 TBCEL TBPL2 TEAD2 TIMM23 TMEM107 TMEM63A TMEM8B TOPORS TPD52L2 TRAPPC6B TYSND1 UBE2D2 UBE2Q2 UFC1 VAC14 VAMP1 WEE2 ZBED11 ZDHHC1 ZNF264 ZNF316 ZNF418 ZNF738 ZNF77 ZNRD2 ZYX

Column: supp_gr.186114.114_Supplemental_Table6.xlsx-Sheet1-Unnamed_1
Caption: Supplemental Material
Genes (188): A2M ADCY10 ADPRHL1 AGAP4 AGAP6 AHSP AIFM2 AKT2 ANKAR ANTKMT AOC2 ARPC4-TTLL3 ARPP19 ATG14 ATN1 ATP6V0E1 ATP6V1F AURKC BCAP29 BST1 C3 C9orf153 CATSPERD CCDC146 CCDC18 CCDC30 CCDC81 CD74 CDC42EP2 CHD3 CHPF CIMAP1C CISD3 CITED1 CLSTN1 CLSTN3 CNN3 COA6 COL20A1 COL6A3 COLEC11 COX6B1 COX8A COXFA4L3 CRTC2 CTAG1A CTAG1B CXXC5 DHPS DISP1 DNAJC5 DTD1 EFCAB12 EHBP1L1 ELOA ENKD1 ERLIN1 FADS2 FAM174C FAM234B FBXO22 FCGRT FGF18 GALNT10 GARRE1 GDPD3 GJC3 GNG5 GOLGA8Q GOLPH3L GPR135 GUCA1B HAPLN3 HELQ HERPUD2 HOXC4 HSF4 HSP90AB1 IL17RA INSC INSL3 ISG20 JAK1 JPT1 KRABD5 KRT14 KRTDAP LAPTM4A LOXL2 LRCH4 LRRD1 LSMEM1 LTB4R MAD2L1BP MAP6D1 MN1 MOAP1 MPV17 MTCH2 MTSS2 MXD3 MYADM MYO1C MZT2B NACA NDUFA8 NIT2 NLGN3 NME4 NOL12 NOLC1 NPC1L1 NPIPA7 OFD1 OVGP1 OXLD1 OXTR PAIP1 PCP4 PENK PGLS PHLPP2 PIP4P2 PIP5KL1 PLEKHG4B PLP2 PMVK POLR2F POLR2J2 POLR3GL PPIA PPP4R2 PRMT2IP PRMT7 PRR11 PRRT3 PTAFR PTRHD1 RAB38 RGL2 RIGI RIN2 RPL26L1 RPL27 RPLP0 RPS18 RRM2 RRP36 RSPH14 SCRN1 SEC23A SEC61A2 SEMA4A SERPINC1 SH3BGR SIDT2 SLC48A1 SLC6A16 SPAAR SPATA45 SPMAP1 SPNS1 SSBP1 STK40 SURF2 SYCE2 SYNC TACO1 TAGLN TBC1D20 TBCE TCEA1 TCEA3 TCF20 TCP10L TECTA TFDP2 TMEM205 TMEM31 TMEM59L TPPP3 TTYH2 UPK1A USP21 VPREB3 WWTR1 ZNF724 ZNF782

Column: supp_gr.186114.114_Supplemental_Table4.xlsx-Sheet1-Supplementary_Table_4_Non_read-through_fusions_with_canonical_exonic_boundaries_called_by_INTEGRATE_from_62_TCGA_breast_cancer_patients
Caption: Supplemental Material
Genes (398): A2M ABAT ABCB9 ABI2 ABR ABTB2 ACER3 ACOT9 ACTN2 ACTN4 ACTR3B ACTR3C ADGRB2 ADK ADNP AFAP1 ALCAM ALDH4A1 AMACR ANKRD46 ANXA5 AP1M1 AP2M1 APBA2 APP APPL1 ARFGEF2 ARHGAP23 ARHGEF2 ARHGEF26 ARHGEF3 ARHGEF35 ARHGEF5 ARID1A ARIH2 ARL17A ARPC3 ASXL1 BCAS3 BCR BLTP1 BPTF C17orf75 C19orf25 C4B_2 C8orf76 CA13 CACNG4 CAMK2G CBY1 CCM2 CCNY CD9 CDC5L CDK12 CDK19 CELSR1 CENPF CENPV CEP192 CES2 CHD4 CHD9 CHMP4B CKS1B CLTC CNOT1 CNOT2 CNTLN COL1A1 COL1A2 COL3A1 CPQ CPSF1 CRIP1 CRISPLD2 CSN3 CSNK1D CTBP2 CYBRD1 DACH2 DAP DAP3 DAPK1 DCAF6 DCAF7 DCAKD DDB1 DDR1 DDX39B DDX42 DDX52 DEPDC1B DGCR2 DHX40 DIP2B DIS3L2 DNAJB6 DTX2 DUSP14 DYRK1A EFHD1 EFNA4 EIF2AK2 ELAVL1 ELP2 EMSY ENTR1 EPS15L1 ERBB2 ESR1 ESRP2 ESRRG ETV6 EXOC4 EXT2 F8 FAM131A FAM222B FAR2 FASN FBXL20 FDCSP FDFT1 FIG4 FLOT2 FOCAD FRYL FXN FXR1 FZR1 GAB2 GFM1 GIGYF2 GNA13 GNAI3 GOLPH3L GOPC GORASP2 GPATCH8 GPR137C GRAMD1A GRB7 GSK3B GUK1 H4C16 HMCN1 HNRNPA2B1 HOOK1 HOOK3 HSP90AB1 ICMT IGF2BP2 IGF2BP3 IKZF1 ILF3 ILKAP IPO8 ITGB5 JUP KANSL1 KCTD20 KDM2A KDM5A KIF1B KMT2C KRT19 KRT6B LAMA5 LDAF1 LIFR LIMK2 LITAF LMBR1 LNPEP LPCAT1 LRCH3 LRRC59 LRRC8A LSP1 LUC7L3 MACROD1 MAML2 MAP2K4 MAP2K7 MAPK1IP1L MAPKAPK5 MBTD1 MCM5 MED1 MED24 MEGF8 METTL2B MMGT1 MOSMO MPLKIP MPZL1 MRPL27 MRPL48 MRTFB MSH2 MSI2 MTF2 MYCBP2 MYH9 MYO18A NAALADL2 NADSYN1 NARS2 NCK2 NCOR2 NF1 NFIX NME2 NOA1 NOL4L NOS1AP NOTCH3 NPEPL1 NPEPPS NPNT NSA2 NSD3 NSF NSRP1 NUDCD1 NUMA1 NUP155 NUP50 NXT1 OBSCN PACSIN2 PARN PARVA PATJ PBX1 PBXIP1 PDE10A PFKFB3 PGGT1B PGS1 PHKG2 PHTF1 PIGL PITPNC1 PITPNM2 PLEKHF2 PLEKHO2 PLXDC1 PMEPA1 POLR2J3 POLR3K PPFIA1 PPP1R12B PPP1R1B PRCP PRKDC PRPF18 PRR19 PTMS PTRH2 QKI RAB1B RAB2A RAB38 RAD51AP1 RAD54L2 RALBP1 RALGPS1 RAPGEFL1 RARA RARRES1 RASA1 RASSF3 RB1 RBAK-RBAKDN RCC2 RDM1 REV3L RFT1 RHOT1 RIPK1 RNF121 RNF13 RNF139 RNF169 RNGTT RPL36 RPRD2 RPS15A RPS6KA2 RSF1 RUNX1 RYBP SACM1L SAFB2 SAP30BP SBF2 SCAF4 SCAMP2 SCARB1 SCGB2A2 SCNN1G SEC16A SETD5 SGPP2 SH3KBP1 SHC1 SHTN1 SKA2 SKI SLC25A44 SLC35F2 SLC71A2 SMAD2 SMAD3 SMARCA4 SMC5 SOCS7 SPAG5 SPECC1 SPSB3 SRD5A1 SRRD ST14 STAT3 STK24 STX16 STXBP4 SYT12 TAF15 TAF2 TAF4 TANGO6 TAOK1 TARBP1 TBCD TBL1XR1 TCF12 TCF25 TCF3 TEAD2 TENT4B TESK2 TESMIN TEX2 TFB2M TFDP1 THRA TIA1 TMEM123 TMEM135 TMTC4 TP53BP1 TRAPPC10 TRIM33 TRIM35 TRPS1 TRUB1 TSC2 TTC6 UBA2 UBA3 UBB UBL3 UBQLN1 UCK2 USP13 USP15 USP21 USP22 USP36 USP42 USP43 UTP4 UVRAG VCL VMP1 VWF WBP11 WDR35 WDR45B WDR59 WIPF2 WWP1 ZCCHC17 ZCCHC7 ZFAND3 ZFYVE26 ZHX2 ZNF341 ZNF345 ZNF462 ZNF544 ZNF717 ZNF771 ZNRF3 ZZEF1

Column: supp_gr.186114.114_Supplemental_Table4.xlsx-Sheet1-Unnamed_1
Caption: Supplemental Material
Genes (382): AAMDC AATF ABLIM1 ABLIM2 ACAD10 ACER3 ACOT7 ACP6 ACSM1 ADAM12 ADCY10 ADGRA3 AGAP4 AGAP5 AGBL3 ALG14 AMZ2 ANAPC7 ANKRD13B ANP32B AP3D1 APIP APOO ARF6 ARFGEF2 ARHGAP39 ARL17A ARL5C ARL6IP1 ASCC2 ASIC2 ATF1 ATF3 ATF7 B4GALNT2 BACH2 BIRC5 BLCAP BLMH BPIFB1 BPTF BRIP1 BRWD1 C1QTNF3 C20orf96 C9 CA10 CACNB1 CACNB2 CACNG2 CACNG4 CALN1 CAMSAP2 CAST CAVIN1 CBFA2T2 CBX1 CCDC144A CCDC170 CCDC88A CD74 CDADC1 CDH1 CDH13 CDH4 CDK5RAP3 CEBPZ CERK CFDP1 CGGBP1 CHCT1 CHMP1A CHRM3 CHRND CIB3 CLDN10 CLIC2 CLNS1A CLPTM1L CLTCL1 CNIH2 CNTN5 COA1 COL1A2 COL27A1 COL3A1 COMMD7 COQ8B CPB2 CSDE1 CSMD1 CT45A5 CTSD CTSZ CTTNBP2NL CYP20A1 CYP21A2 CYSLTR2 CYYR1 DCP1A DEFB103A DENND1A DGAT2 DHDDS DHX30 DHX40 DHX9 DIS3L DMXL1 DMXL2 DNAH3 DNAH9 DNAJC1 DPM1 DSCC1 DTX4 EFCAB3 EIF2A EIF2B1 EIF3H EIF3K EIF4E2 EME1 ENDOV ERC2 EVI2A EVI5 EVPLL EZH1 FBXL20 FBXO3 FBXO47 FDCSP FERMT1 FERMT2 FGF14 FGFR1 FHIP2A FLOT2 FRMD4B FRMD8 FSTL1 FYN FYTTD1 GABRB3 GATA5 GDPD5 GH2 GKAP1 GLCCI1 GNAS GOT2 GPATCH2 GPR37L1 GSR GTPBP1 GUCY2C HBS1L HDGFL2 HEXB HMOX1 HORMAD1 ICAM1 IKBKB IKZF3 IMMP2L INTS9 IRAG1 JARID2 KCNT2 KCTD2 KCTD20 KIAA0825 KRT28 KRT7 KYAT1 LIMD1 LRBA LRRC37A2 LRRTM3 LRTOMT MAML2 MAN1A2 MAP6 MAP7D2 MAPRE2 MAPT MED1 MED26 MEIOB MFSD12 MGP MIEN1 MIPOL1 MLF1 MMP20 MMP27 MMP7 MPC2 MPZL1 MROH9 MRPS18B MSI2 MST1 MTIF3 MVB12B MYH10 MYH9 MYO1D MYO7A NAA50 NARF NARS2 NCEH1 NCOA5 NDUFAF6 NDUFB9 NECTIN4 NHERF1 NINJ2 NKAIN3 NLE1 NLRP11 NPLOC4 NUCLEOLIN NUFIP2 OBI1 OSBP2 OSBPL2 PADI4 PAK1 PCTP PDE4D PEPD PER2 PEX12 PEX5L PGAP3 PHB2 PHF12 PHF2 PIK3CA PIPOX PLAU PLCD3 PLXDC1 POLD3 POLDIP2 POLR2J3 PPFIA1 PPIA PPM1E PPP1R1B PPP1R37 PRKCSH PRMT7 PRPH2 PRR11 PRR19 PRR27 PSAP PSD3 PSMD12 PSMD6 PTGIS PTPRN2 PUM2 QSOX2 RAB30 RAB3IP RAB40B RAB6A RAD23A RAD51B RAD51C RASA4B RBFOX2 RBKS RHOD RNF169 RNF2 RPL5 RPS29 RPS4X RPS6KB2 RRN3 RSF1 RUFY1 S100A14 SACK1D SCN4A SDC2 SECTM1 SENP6 SERPINB9 SF3A3 SFXN5 SH3GL1 SHANK2 SHC1 SIRT6 SLC12A8 SLC16A1 SLC25A13 SLC29A1 SLC38A11 SLC44A2 SLC7A6 SLC9D1 SLU7 SMC5 SMYD3 SNAPC4 SNRNP25 SNX27 SNX29 SNX9 SPATA12 SPATS1 SPG7 SPINK2 SPIRE2 SPOCD1 SRCAP SSR2 ST7 STAC2 STAP2 SUSD4 TADA3 TASOR2 TBC1D26 TBC1D9B TBCK TCAF1 TENT4A TEX9 TGFA TIMP2 TINCR TM4SF4 TM9SF4 TMEM11 TMEM204 TMEM222 TMEM254 TMEM258 TNNT3 TOP2A TOP6BL TPPP TPT1 TRA2A TRIM21 TRIM9 TRPT1 TTC7A TUBB3 TWSG1 UBC UBE2E3 UBE3C UBE4B UBN1 UPK3B USP32 UVRAG VGLL4 VMP1 VPS16 VPS35L VWF WASF1 YTHDF2 ZBTB46 ZBTB7C ZFAND3 ZFYVE26 ZNF214 ZNF48 ZNF609 ZNF823

Column: supp_gr.186114.114_Supplemental_Table5.xlsx-Sheet1-Supplementary_Table_5_45_recurrent_and_functionally_recurrent_gene_fusions_in_hotspots_from_62_TCGA_breast_cancer_samples
Caption: Supplemental Material
Genes (20): CDK12 CKS1B CLTC FBXL20 GAB2 HOOK1 JUP KANSL1 KDM2A KRT19 MRPL27 NARS2 NPEPPS RARA RNF169 RPRD2 SBF2 STAT3 TEX2 TMEM123

Column: supp_gr.186114.114_Supplemental_Table5.xlsx-Sheet1-Unnamed_1
Caption: Supplemental Material
Genes (27): ARL17A CAVIN1 CBX1 CTSD CTSZ DGAT2 EVI2A FBXL20 GDPD5 HORMAD1 MIEN1 MYO1D MYO7A NARS2 PCTP PGAP3 PLXDC1 POLDIP2 PPM1E PPP1R1B PRR11 RAB6A RHOD RPS6KB2 RSF1 SHC1 SIRT6

Column: supp_gr.186114.114_Supplemental_Table3.xlsx-Sheet1-Supplementary_Table_3_Exact_genomic_breakpoints_called_by_INTEGRATE_to_support_HCC1395_fusions
Caption: Supplemental Material
Genes (22): CASD1 CCDC117 EFTUD2 EIF3K HNRNPUL2 KPNA1 LDLRAD3 LMF1 MAVS MDH1 NOM1 NRL OSBPL9 PLA2R1 POU2F1 RAB7A RNGTT SHISA5 SLC33A2 SLC38A12 UNC5C WARS1

Column: supp_gr.186114.114_Supplemental_Table3.xlsx-Sheet1-Unnamed_1
Caption: Supplemental Material
Genes (19): AHNAK BAZ1A CYP39A1 DEGS2 EEFSEC FOXK2 GNG11 KCNQ5 KIF18B LRCH3 MROH1 NME7 PANK2 PRR5L RAB37 RBMS1 RPF1 STPG2 ZNRF3

Column: supp_gr.186114.114_Supplemental_Table7.xlsx-Sheet1-Supplementary_Table_7_Read-throughs_with_canonical_exonic_boundaries_called_by_INTEGRATE_from_TCGA_62_breast_cancer_patients
Caption: Supplemental Material
Genes (364): A4GALT ABHD14B ABRAXAS1 ACTL6A ACTR3 ADSL AGR3 AIMP2 ALG14 ANGEL1 AQP5 ARF3 ARHGAP11A ARHGDIB ARID3C ARL6IP1 ARMC9 ASAP3 ASL ASNSD1 ATF2 ATOSA ATP5MC1 AZGP1 B4GALT1 BACE2 BACH1 BMAL2 BRDT BZW2 C1orf198 C1orf210 CADM4 CAGE1 CCDC183 CCDC6 CD207 CDC34 CDR2L CDSN CENPE CFAP20DC CHCHD10 CIRBP CLDN12 CLDND2 CLEC4F CLN6 CLTRN CNPY2 COQ8B CPSF6 CREBBP CRY2 CTBS CTNNBIP1 CTNNBL1 CTSC CUL4A CUL5 D2HGDH DCAF7 DCAF8 DCPS DCUN1D2 DDX5 DEGS1 DHRS13 DHTKD1 DHX33 DMC1 DMKN DNAJC25-GNG10 DNAJC4 DPM2 DPP9 DRAXIN DUS2 DUS3L DUS4L DYNLT2B E2F1 EED EEF1AKMT3 EFEMP2 EIF6 ENO2 ENTPD4 EPS8L2 ERF ERGIC1 ERV3-1 FADS1 FAM117A FANCG FARSA FBXL19 FBXO31 FBXO46 FEN1 FOXRED2 GAL3ST2 GALNT8 GALT GATD1 GCSH GET1 GFOD2 GLMP GMFG GMIP GNG10 GNPTAB GOLT1A GPI GPRASP3 GSK3A GXYLT2 HARS2 HAUS4 HBS1L HDAC6 HDAC8 HIGD1A HORMAD1 HOXC10 HSD17B10 HSF4 IFRD1 IGSF5 IKBKB IL40 INHA INTS15 ISG20L2 ITCH KIAA0753 KIF1B KLHDC4 KLHL22 KLK4 KLRG2 KRABD1 KRIT1 KSR1 L3HYPDH LAMTOR5 LARP1 LARS2 LHX6 LMAN2 LMNA LRATD1 MAGIX MATR3 MBD1 MCCC1 MED12 MED22 MED31 MED8 METTL23 MFGE8 MLLT6 MLYCD MMP25 MND1 MOB3B MROH9 MRPS10 MTG1 NAA40 NCK1 NCSTN NDUFAF6 NECAP1 NECTIN4 NICN1 NMI NOP53 NPC2 NPL NPTXR NSUN4 NUDT14 NUTF2 NXN OAS3 OGG1 ORMDL3 OTUD6B P2RY6 PACSIN2 PARL PBXIP1 PCBD2 PCMTD1 PCSK7 PDLIM2 PDZD4 PEAK1 PELI3 PET100 PEX26 PFKFB3 PFKFB4 PFKP PIBF1 PKN3 PLA2G12A PLAUR PLEKHA1 PLEKHA8 PLEKHO2 POC1B POLA2 PPCS PPP1R1B PPP2CA PPP6R1 PPRC1 PRIM1 PRKAA1 PRKCH PRPSAP1 PRR11 PSMA4 PTGFRN PWP2 QRICH1 RAB3D RAB9A RAD18 RAD51AP1 RC3H1 RCL1 RCOR3 REM1 RHBDD2 RIPK3 RIPPLY2 RNASET2 RPL11 RPL27 RPL7 RPS19 RPS7 RRM2 SAMM50 SANBR SAR1A SAXO5 SCNN1A SDC4 SDHAF2 SDHD SFPQ SHANK3 SHPK SHROOM2 SIDT2 SIRT7 SLC25A16 SLC25A32 SLC29A1 SLC2A11 SLC35A2 SLC35A3 SLC35G2 SLC39A1 SLC49A3 SMAGP SMDT1 SMG1 SMIM26 SMIM8 SMOX SMR3B SNTB2 SOCS5 SPINK8 SPINT2 SPSB4 SRP72 SRP9 STARD3 STX12 STX16 SUMO2 SYT8 SYTL4 TAGLN2 TBC1D23 TBC1D26 TBCEL TC2N TCEANC TEAD2 TEX12 TF TFB1M THAP5 THOP1 TINF2 TIRAP TMC5 TMED3 TMEM107 TMEM141 TMEM205 TMEM272 TMSB15B TOMM40 TOPORS TPD52L2 TRIM2 TRIM3 TSC22D4 TTLL4 TTLL5 TYMP TYSND1 UAP1 UBA2 UBE2D2 UBE2J2 UBE2L3 UBE2Q2 UMOD UQCR11 UQCRQ URB1 UTP6 VAMP1 VAPB VAX2 VMAC VPS45 VPS72 VSTM2A VTCN1 WIZ WNT10B YOD1 ZBTB1 ZCCHC17 ZDHHC1 ZNF207 ZNF264 ZNF343 ZNF451 ZNF473 ZNF544 ZNF606 ZNF628 ZNF655 ZNF660 ZNF662 ZNF678 ZNF71 ZNF713 ZNF782 ZNF841 ZNF91

Column: supp_gr.186114.114_Supplemental_Table7.xlsx-Sheet1-Unnamed_1
Caption: Supplemental Material
Genes (384): ACAT1 ACE2 ACR ADCY4 ADPRHL1 AGR2 AGT AGTRAP AIFM2 AKAP8L ALDH8A1 AMT ANKAR ANKDD1A ANKRD61 AP5S1 APOE AQP6 ARF3 ARFGAP3 ARHGAP30 ARHGEF17 ARL6IP1 ARL9 ARMS2 ARPP19 ASNS ATN1 ATP5ME ATP6V1B1 ATP6V1E2 AURKC B3GNT7 BAG2 BCAP29 BCO2 BDH2 BST1 C16orf46 C16orf95 C19orf18 C19orf33 C1QBP C1QTNF12 C1orf116 C6orf15 C8orf58 CADM4 CALML4 CAPS CARD11 CASP6 CATSPER3 CATSPERB CCDC116 CCDC13 CCDC146 CCDC183 CCDC30 CCP110 CD101 CD79A CDC42EP2 CDK14 CDR2 CENPL CFAP144 CFAP45 CFAP53 CFL1 CHMP7 CHN1 CHRNA5 CHST7 CISD2 CISD3 CITED1 CLEC4A CLEC4F CLSTN1 CLSTN3 CNIH4 CNN3 CNOT8 COLEC11 COPRS COX8A CRABP2 CRCP CRTC2 CS CXXC5 CYB5R3 CYB5R4 CYP27A1 DAB2 DCPS DCTN3 DCUN1D1 DDR2 DDX17 DEDD2 DEMA1 DHRS12 DHX9 DNA2 DNAJC5 DNAL4 DPP3 DTD1 DUSP6 DYNLRB1 DYRK4 EBNA1BP2 EDC4 EDEM2 ELOA ELOVL1 ENKD1 EPHX1 EPHX4 EQTN ERAS ERP27 ETFB EXOSC3 F11R FAAH FADS2 FAM174C FAM234B FAM3B FAM3D FBXO22 FIGLA FKBP11 FKBP5 FLOT2 FMO3 G3BP2 GAL3ST2 GASK1A GATD3 GATM GGCT GJC3 GLOD4 GLYATL1 GNAS GNG5 GOLPH3L GP2 GPR135 GSDMB GSK3A GUCA1B GZMM HAPLN3 HELQ HIKESHI HMGN3 HNRNPM HOMER2 HPX HSP90AB1 IDH3G IFI35 IFT43 IL11RA IL17RA IL20RB IL32 IMPDH2 JAG2 JAK1 JPT1 KCNA6 KCTD1 KIAA0753 KISS1 KLF5 KLK7 KRABD1 KRTDAP LEAP2 LGALS9 LIMD1 LOXL2 LPAR2 LRRC69 LRRD1 LSMEM1 LYZ MALL MAP6D1 MAPK8IP1 MATN4 MBD3 MCF2L MFSD11 MICB MID1 MIF MINAR1 MIS18A MLIP MND1 MRLN MRPL58 MRPS17 MSN MTURN MUC20 MVB12A MXD3 MYDGF NACA NAT14 NCK1 NDUFA8 NDUFB5 NDUFS7 NECAB3 NEDD8 NEU4 NFATC3 NHLH1 NIPAL1 NIT2 NLGN3 NME4 NME6 NOL3 NOLC1 NPEPL1 NUMBL OAS2 OFD1 OPRPN ORAI3 OSGIN1 OXTR PAIP1 PAIP2 PARVB PCBP4 PCP4 PCYT1A PCYT2 PDCD2L PGD PIP5KL1 PITPNM3 PLEKHF2 PLEKHO1 PLP2 PMVK PNPLA8 POLB POLG2 POR POU2AF1 POU6F1 PPP1R36 PPP1R8 PPP4R2 PRMT5 PRR22 PSMB9 PSMD11 PXDNL PXYLP1 QRICH2 RAB38 RAB3D RAB9A RABL6 RBM43 RHOF RIGI RIN2 RPL26L1 RPS15A RPS18 RPS6KA2 RRM2 RRP12 RWDD3 SAXO4 SCARF2 SCG5 SCO2 SEC61A2 SELENOW SEMA4A SERINC2 SERPINC1 SGSM3 SH3BGR SHISA5 SKP1 SLC16A4 SLC35B1 SLC68A1 SLC6A16 SLC71A1 SLC71A2 SMC1A SMCO2 SMG8 SMIM17 SMU1 SNAP47 SNRPB SNRPD2 SP6 SPACDR SPATA45 SRPRB SRSF9 SSR1 ST3GAL4 STARD3 STK11IP STXBP2 SURF6 SYCE2 SYCP3 SYNDIG1L SYNGR2 TACO1 TAGLN TALDO1 TCAP TCEA3 TECTA TEX12 TFDP1 TIMM17B TMEM131L TMEM258 TMEM31 TMEM86B TMOD4 TNFRSF10C TNFRSF1A TNNI2 TPPP3 TRAF5 TRAP1 TRIM45 TRIQK TRPV1 TSFM TSPAN13 TSPAN3 TSPAN6 TTC33 TUBA8 TXN2 TYSND1 UBE2Z UGCG VAMP2 VCP VEGFB VPREB3 VPS4A VSTM2L WTIP WWC3 ZDBF2 ZMAT2 ZNF117 ZNF197 ZNF273 ZNF358 ZNF428 ZNF432 ZNF510 ZNF554 ZNF662 ZNF8 ZNF853

Column: supp_gr.186114.114_Supplemental_Table1.xlsx-Sheet1-Supplementary_Table_1_Fusion_candidates_called_by_9_methods_from_HCC1395_cell_line
Caption: Supplemental Material
Genes (183): ACACA ACLY ACTR6 ADGRE2 ADK AFG3L2 AGAP6 AGPAT5 AHI1 ALG13 ANP32A ANP32B ANXA2 APP ARSJ ATP2A2 ATP6V0E1 BCL11B BCL2L11 BCL2L2-PABPN1 BIRC6 BMS1 BOLA2B BRD1 BTF3 BUD31 CAB39 CASD1 CAST CAV1 CCDC117 CCDC122 CD109 CHCHD3 CLCN6 CLIP4 CLN6 CNPY3 COMMD1 CPSF4 CPSF6 CTBP2 CTSA DAP3 DDX46 DHRS1 DHX36 DLX5 DNTTIP2 DPP9 DUSP16 EFTUD2 EIF3K EIF4A2 EIF4H ERBIN ERO1A EVA1C EXOSC2 FARS2 FBXL8 FBXO32 FNDC3B FOSL2 FSD1L GBE1 GGCT GNA12 GNAO1 H2AC6 HIF1A HNRNPR HNRNPUL2 IARS1 INVS IQGAP1 ITGB6 KDM2A KPNA1 LDLRAD3 LEMD1 LGALS1 LMF1 LUZP1 LZIC MANBA MAPK9 MATN2 MAVS MBNL2 MDH1 MED15 MMADHC MTERF4 MTHFD1L NAA15 NABP1 NCOA7 NEK7 NKTR NOM1 NOP56 NRL NSUN2 NUP62 NUTF2 OSBPL9 PAK6 PALLD PARG PCBD2 PCMTD1 PCNX2 PDPR PELP1 PKD1 PLA2R1 PNISR POLR2J3 POM121 POMZP3 POU2F1 PPHLN1 PPP1R10 PPP3CA PRKAR1A PSMA7 PTP4A2 RAB10 RAB7A RASA4 RBM14 RBM14-RBM4 RGPD3 RGS5 RNF145 RNGTT RPF1 RPL4 RPS10 RPS15A RPS29 RTF2 SHISA5 SIK1 SIRPA SLC30A9 SLC33A2 SLC38A12 SLC39A11 SLC39A8 SMDT1 SOS2 ST3GAL1 ST7 STK17A STRC SUCO TAF15 TAS2R14 TASOR TBC1D16 TBC1D9B TJAP1 TNFRSF1A TOP2A TOP2B TOX2 TRAF2 TRIM52 TRMT10B UNC5C UQCRC2 WARS1 WDR41 ZC3H8 ZCCHC7 ZFR ZHX1 ZNF418 ZNF519 ZNF521 ZSCAN31

Column: supp_gr.186114.114_Supplemental_Table1.xlsx-Sheet1-Unnamed_1
Caption: Supplemental Material
Genes (167): AAGAB AATF ABCF1 AGAP5 AGTPBP1 AHNAK ANAPC11 ANXA13 ARL17A ARL17B ASNS ATF5 ATP5MF-PTCD1 AURKA BABAM2 BAZ1A BCKDHB BUB1B BUB3 CARD11 CBS CDK2AP1 CMC2 CMC4 CYP39A1 DCAF1 DEGS2 DHDDS DNAJC2 DOT1L E2F4 EEF1A1 EEF1B2 EEFSEC ENAH ENDOG ENOX1 EPC2 ERGIC1 EXOC4 FAM13A FERMT2 FOXK2 FRYL FTH1 GCLM GLRX5 GNG11 GNMT GOLGA8H GPNMB GRIP1 GSE1 H3-3A HERC2 HMGN2 HNRNPA1 HNRNPA2B1 ICE2 INTS10 ITPR1 KCNQ5 KIF18B KLHDC1 KPNA2 KRT14 KRTCAP2 KTN1 LCMT1 LRCH3 LTBP1 MED23 MLF1 MROH1 MRPL13 MTHFD1L MTHFD2L MXI1 NCK1 NGLY1 NHLRC3 NME7 NOL10 NSF NUP133 OCIAD1 ODC1 OGFOD3 PANK2 PAPSS1 PARG PATL1 PDS5B PEX11A PFDN5 PLK1 PLOD2 PLOD3 POLR1D POM121C POMZP3 PPP2CA PPP2R5C PRH2 PRKACB PRKCH PRPF40A PRR16 PRR5L PRSS23 PSMB1 PSMD6 PTMS RAB28 RAB31 RAB37 RAC1 RANBP2 RBM39 RBMS1 RCC1 RNF130 RNPC3 RPF1 RPL10 RPL17 RPL30 RPL32 RPL37 RPLP1 RYBP SEC22B SHISA9 SKP2 SLA SLC44A1 SNRPA1 SNRPB SP100 SRRM1 STPG2 SUCLG1 TBX19 TES TIAL1 TIMM23 TIMM23B TNFRSF21 TOGARAM2 TOMM70 TOP6BL TOX4 TPST1 TRO TSC22D1 U2AF1L4 UBA1 UBE2D3 UBL5 VCL VKORC1L1 YTHDC1 ZC3H13 ZMYM5 ZNF532 ZNRF3 ZP3
